Paper: PMC12040516
Source: Rummagene, which extracts columns of genes from supplementary tables. Genes are given as human symbols even where the study used another organism, and not in the table's order.

Column: ACN3-12-714-s004.docx-0-Target
Genes (16): S100A12 POSTN PSEN1 CXCL8 NGF BACE1 CX3CL1 NEFL FABP3 NEFH CCL4 UCHL1 IL10 IL33 GOT1 MAPT
